Paper: PMC4625897
Source: Rummagene, which extracts columns of genes from supplementary tables. Genes are given as human symbols even where the study used another organism, and not in the table's order.

Column: v1.xml-Table_1-PROTEIN
Genes (5): CERT1 DGAT1 DHCR24 FASN OSBP
